Source: Rummagene, which extracts columns of genes from supplementary tables. Genes are given as human symbols even where the study used another organism, and not in the table's order.

Genes (6): TXNIP, PIAS1, SLC1A1, CISH, IL6, GSR
Column: ijms-23-00774.nxml--Targets

Paper: PMC8775426
